Paper: PMC9062003
Gene lists read by software from the paper's tables and supplementary files (Rummagene). Names were converted to human gene symbols, whatever the organism studied; row order is not kept.

Column: Table1.XLSX-Table_S5-Table_S5_Full_list_of_328_DEGs_between_m6A_cluster_A_and_B
Caption: Click here for additional data file
Genes (326): PRRT2, PCDH7, STAC2, SORT1, METRNL, CCND2, SERPINE2, CHPF, AOPEP, CDH3, HSPB3, ACTG2, RASL11A, COL5A1, ADCY5, DLK1, PLTP, COL1A1, RAMP1, PDLIM3, IRAG1, KDELR3, RPE65, TWIST2, MYLK, GADD45G, UCHL1, CBX7, HEPH, C8orf88, TPD52L1, LDB3, PRPS2, LTBP2, MRC2, CCND1, FGF7, SLMAP, MAMDC2, NT5M, TIPE3, LPP, RASD2, GBP2, PRUNE2, NIBAN1, CHRDL2, RSPO3, HMGA2, CNN1, MSRB3, PTGES, HSPB7, NXPH3, RCN3, NIPAL4, LRRC15, ADAMTS2, ADAM12, TSKU, MICAL1, FAXDC2, MAOB, FZD2, FABP3, DCN, UNC5B, TACR2, MXRA5, PCP4, SERPINF1, SNAP25, MORN5, SELENBP1, TJP2, SYNM, HAND2, RBM24, SLC47A1, RUNX2, P2RX1, WNT5B, SETMAR, NEURL1B, IL17B, FJX1, SH3BGR, NEXN, PDE4D, WFDC2, JPH2, SLC22A3, TSPAN31, RASL12, MMP13, CPXM1, PGM5, CFL2, PRELP, TTLL7, FHL1, GALNT17, CASQ2, TCEAL1, ANPEP, IRF6, COX7A1, C3orf70, ACTA2, GRIK5, S100A9, KLHL23, SPP1, POPDC2, COL4A6, PDLIM5, MMP1, GOLM1, HSD17B6, CA3, PLXNB1, PCOLCE, SPECC1, RAB23, PTX3, MME, CSDC2, PDGFRA, WFDC1, SEMA7A, COL13A1, REEP1, MAOA, LIMS2, TNS1, TSPAN2, ATP2B4, RBPMS, TES, PALLD, PLIN4, FCGBP, KANK2, TCEAL2, ANGPTL4, GNAZ, TCF23, CKB, AOC3, POSTN, CDC42EP5, DNAJB5, IGF2BP2, TGFBI, DBNDD2, PPDPFL, TSPOAP1, SCD, AR, LUM, METTL1, LYNX1, RNF112, TTYH3, DMPK, SH3BGRL, S100A4, MYL9, TENT5B, C1QL1, FOSL1, TACC2, ACTA1, ACTC1, HSPB8, SYNPO2, MCAM, CBLN1, MYOCD, PPP1R3B, TMEM47, CTXN1, SVIL, KLHL13, SGCA, DDIT4L, CLEC11A, CYFIP2, CX3CL1, TMOD1, KCNQ4, SLFN13, SORBS1, LMOD1, DES, FNBP1, ITPR1, HSPB6, ITGA7, TGFB1I1, MDM2, PI15, COL14A1, FILIP1, RBM38, LONRF2, COL11A1, ALDH1B1, CAP2, DACT3, MARCO, CKMT2, CD248, CRYAB, PLAC9, PTGES3L, PDE5A, VSIG4, IGFBP5, SERINC2, ITGA8, TPM1, LOX, FAM171A1, PHKG1, KCNMB1, MYOC, CDK4, TMEM119, PLAUR, ALPL, TNFAIP6, SOCS2, TAGLN, CHRDL1, OAF, LMO1, CFH, PDE3A, DAB2, A2M, CALD1, MUC1, CLU, CDK6, AKAP1, DSTN, MPP7, HMCN2, LDOC1, FLNA, GNAO1, CES1, CTHRC1, NPNT, FBXO32, MAPK4, RAB9B, SPARCL1, IL33, FNDC4, MDFI, ASB2, KCNH2, GIPC3, FSCN1, SMTN, TENM3, DMD, ITGB1BP2, SOD3, KANK1, PPP1R14A, LAMA2, HEY2, PPP1R12B, GJB2, C11orf96, EMP1, SIX2, MMP2, FILIP1L, PPP1R3C, DKK1, RASSF3, COLEC12, HMGA1, FBXL22, PAPSS2, PARM1, SLC24A3, LAMA3, PBX1, MFAP2, SRPX2, HSPA2, SCARA3, PLPP1, ETV5, IGFBPL1, CSRP1, SBSPON, PDPN, PYCR1, MYOM1, LEFTY2, TPM2, MYH11, PLXNA4, FBLN2, CXCL14, MXRA8, CREB3L1, CLMP, TEAD3, ARL4C, CAPN6, CDKN2A, REEP2, SPEG, PLN, SLC51B, GSN, ISOC1, SERPINE1, CCDC9B

Column: Table1.XLSX-Table_S9-Table_S9_Full_list_of_90_prognostic_DEGs
Caption: Click here for additional data file
Genes (88): MMP13, FAM171A1, CBX7, MUC1, COL5A1, CHRDL2, MYL9, PLPP1, FNBP1, MDFI, LPP, LOX, RASL12, SOCS2, CDK6, CLU, RASL11A, MYOC, HSPB8, TENM3, RUNX2, SOD3, HMGA2, SGCA, CREB3L1, LAMA2, GADD45G, POSTN, ASB2, TCF23, PARM1, SLC24A3, COL13A1, MICAL1, FOSL1, MFAP2, SELENBP1, SCD, P2RX1, C11orf96, AOPEP, DBNDD2, PYCR1, NEURL1B, SRPX2, SLC51B, CKB, FAXDC2, GBP2, SERINC2, TMEM47, HMCN2, MMP1, PDLIM5, RBPMS, ALDH1B1, CSRP1, TNS1, CTHRC1, WNT5B, GSN, CDK4, MCAM, NIPAL4, GOLM1, CPXM1, DLK1, HMGA1, PRELP, LMOD1, RASSF3, TACC2, FZD2, SERPINE1, TACR2, KCNMB1, AOC3, IRAG1, UNC5B, FSCN1, FGF7, MYH11, KCNQ4, CCDC9B, PPP1R12B, FNDC4, PHKG1, PCDH7
